Paper: PMC3156316
Source: Rummagene, which extracts columns of genes from supplementary tables. Genes are given as human symbols even where the study used another organism, and not in the table's order.

Column: v1.xml-Table_1-Gene
Genes (10): SMN1 MMP13 TIMP1 COL1A1 MMP9 COL3A1 GAPDH MT-CO2 IL6 VEGFA

Column: v1.xml-Table_3-Correlation_coefficients_R
Genes (7): VEGFA SMN1 IL6 TIMP1 MT-CO2 MMP9 MMP13
